Gene lists read by software from the paper's tables and supplementary files (Rummagene). Names were converted to human gene symbols, whatever the organism studied; row order is not kept.

Genes (9): CD44, SOX2, ACADL, PROM1, POU5F1, PFKL, GAPDH, KLF4, KLF7
Column: 1672-9145-2025-57-2-237.nxml--Gene

Paper: PMC11877147
